Paper: PMC6487735
Source: Rummagene, which extracts columns of genes from supplementary tables. Genes are given as human symbols even where the study used another organism, and not in the table's order.

Column: MOL2-13-1002-s001.docx-0-Abbreviation
Caption: list of genes and sequences of primers used for BSP are provided in Table **S1**  Fig. S1. Dose‐response curve of 5‐Aza for all tested prostate cell lines. The values are expressed as the mean of five independent replicates (n = 5). Fig. S2. Intracellular amount of spermine (Spm) and spermidine (Spd) in prostate cells incubated with sarcosine. Fig. S3. Representative average positive ion mode MALDI‐TOF mass spectrum derived from pixel‐to‐pixel construction of 2D molecular images showing both SAMe and SAH. Fig. S4. (A) Representative DESI total ion chromatogram of PCa tissue (PCA_II). (B) Fourier transform MS positive spectrum of sarcosine (m/z 90.05491 [M+H]+, −0.51399 ppm). Table S1. Sequences of the primers used for BSP. Table S2. Sequences of the primers used for qRT‐PCR and primer validation in LNCaP cells. Table S3. HPLC‐FLD quantitation of intracellular sarcosine in prostate cells  Click here for additional data file
Genes (6): CD44, JUN, CCND2, FOS, AR, CDKN2B
